Source: Rummagene, which extracts columns of genes from supplementary tables. Genes are given as human symbols even where the study used another organism, and not in the table's order.

Genes (7): CBL DNMT3A NRAS PTPN11 SF3B1 TET2 TP53
Column: v1.xml-Table_2-Gene

Genes (8): ASXL1 ATM CBL CHEK2 DNMT3A JAK2 SF3B1 TET2
Column: v1.xml-Table_3-Gene

Paper: PMC6812550
